Paper: PMC12483910
Source: Rummagene, which extracts columns of genes from supplementary tables. Genes are given as human symbols even where the study used another organism, and not in the table's order.

Column: Table3.xlsx-Table_S3_PPI_network_analysis_o-name; Table3.xlsx-Table_S3_PPI_network_analysis_o-shared_name
Genes (45): ACTA2, AGTR1, CCNA1, CDH6, COL1A1, COL5A1, COL5A2, CPE, CRIP1, CTSH, CXCL16, EMILIN1, EPHB6, IGFBP5, ITGA1, ITGA11, JUP, KCNF1, KCNQ2, KIF1A, LAMA4, LHX2, MAP1LC3A, MGP, MMP7, MMP9, MT1F, MT1H, MXRA5, NIPA1, NIPSNAP2, NPTX2, PDGFRB, PLAT, POU3F2, RORB, SCG2, SERPINA3, SHISA2, SKP2, SLC14A1, SLC6A8, SPARC, SPOCK1, TAGLN3

Column: Table1.xlsx-Sheet1-Gene_symbol
Genes (82): ACTA2, ADCY1, AGTR1, ANO1, APOBEC3G, BAIAP2L2, CAMK2N1, CCDC85B, CCNA1, CDH6, CH25H, CHST15, CLEC2D, COL1A1, COL5A1, COL5A2, COLEC12, CPE, CRIP1, CTSH, CXCL16, CYGB, DOCK10, EI24, EMILIN1, EPHB6, GLMP, GPRC5C, HOXC6, IGFBP5, INHBE, ITGA1, ITGA11, JUP, KCNF1, KCNQ2, KIF1A, L3HYPDH, LAMA4, LHX2, LRRC17, LYPD1, MALT1, MAMDC2, MAP1LC3A, MGP, MID1, MLLT6, MMP7, MMP9, MT1F, MT1H, MXRA5, NACAD, NDUFS4, NIPA1, NIPSNAP2, NPTX2, OLFML2A, OVGP1, PAEP, PBDC1, PDGFRB, PLAT, POU3F2, RBP1, RORB, SCG2, SERPINA3, SHISA2, SKP2, SLC14A1, SLC6A8, SPARC, SPOCK1, TAGLN3, TCEA3, TMSB15B, VASN, WSCD1, ZCWPW1, ZNG1E
